Paper: PMC4570614
Gene lists read by software from the paper's tables and supplementary files (Rummagene). Names were converted to human gene symbols, whatever the organism studied; row order is not kept.

Column: 12864_2015_1850_MOESM1_ESM.xlsx-Table_S1-Unnamed_3; 12864_2015_1850_MOESM1_ESM.xlsx-Table_S2-Unnamed_1
Genes (14): ADA BLNK CD247 CD28 CD3D CD40 CXCL8 IFNG IL18 IL7 LIG4 LY96 NOD1 TLR4

Column: 12864_2015_Article_1850.nxml--Gene
Caption: fifteen significant immune-related genes from the RNAseq study (FDR < 0.05): ADA, BLNK, CD3D, CD**2**  Quantitative PCR validationADASusceptible vs. Resistant birds at 5 dpi5 dpi vs. 1 dpi in susceptible birdsBLNKCD3DCD28CD40CD3ZIFNGIL1IL7Susceptible birds vs. Resistant birds at 5 dpiIL8IL18LIG4MD2NOD1TLR4
Genes (15): ADA BLNK CD247 CD28 CD3D CD40 CXCL8 IFNG IL18 IL1A IL7 LIG4 LY96 NOD1 TLR4
